Paper: PMC11247885
Gene lists read by software from the paper's tables and supplementary files (Rummagene). Names were converted to human gene symbols, whatever the organism studied; row order is not kept.

Column: 12917_2024_Article_4124.nxml-Table_1-A_basal_diet_with_and_without_natural_product_supplementation; 12917_2024_Article_4124.nxml-Table_2-The_initial_number_of_chicks
Genes (7): BAG6 C6orf47 CLIC1 GPANK1 MSH5 PRB3 WHR1
